Paper: PMC8246774
Source: Rummagene, which extracts columns of genes from supplementary tables. Genes are given as human symbols even where the study used another organism, and not in the table's order.

Column: AJT-21-2188-s004.xlsx-Suplemental_data_2_DGF_Genelist-UP
Caption: human kidneys. Of these, two were from DBD and eight from DCD donors (Table **S1**)  Click here for additional data file
Genes (85): ADAM12 ADAM19 ADGRE2 AMBP APCDD1 BCL11B BCL6B BUB1 CD44 CILP CLCF1 CLUL1 COL15A1 COL3A1 COL6A3 CRIPTO CTHRC1 CTSS DACT1 DKK3 ENC1 ENO2 EPHA3 FAP FHL3 FN1 GBP5 GPR132 GPR65 GSTT2 GSTT2B HAS2 HEYL IL10RA IL11 IL1R2 IRF8 ISLR ITGA5 ITGB6 ITK KCNK10 KCNMA1 KIF21B KLHL6 KRT80 LAMC2 LCP2 LGALS4 LIF LMNB1 MANEAL MAP2K3 MDK MEIS3 MMP11 MMP9 NETO2 NLRP3 PKMYT1 PLAU PLAUR PLXDC1 PRDM1 PTPRE PXDN RAB19 RIPPLY1 RUNX3 SLC16A13 SLC1A4 SYT16 TAGAP TCIM TGFBI TIMP1 TMEM119 TNC TRIM16 UBASH3B UCHL1 URB2 VCAN WDFY4 WFDC2

Column: AJT-21-2188-s004.xlsx-Suplemental_data_2_DGF_Genelist-DOWN
Caption: human kidneys. Of these, two were from DBD and eight from DCD donors (Table **S1**)  Click here for additional data file
Genes (67): AGBL3 AHRR AMY2B ANKDD1B AUH BARX2 CALCOCO1 CAMKMT CES4A CFAP90 CPT1B CYP4F3 DDX3Y DPY19L2 HOXD3 IL33R IZUMO4 LEKR1 LRRC2 MACROD2 MSH4 MTFR1L MTNR1A MYLK3 NPHS2 PARVB PAX2 PCDHB13 PCDHB8 PDE11A PDPN PFKFB1 PILRB POLR3F POU2AF3 PRR15 PTGER3 RAB15 RSRC1 SALL3 SH3YL1 SLC12A3 SLCO2A1 SLX1A SLX1B SPINK5 SVIP TAL1 TEKT2 TENM2 THAP9 TMEM143 TMEM178A TMEM220 TNNT2 TUBD1 UBXN10 UNC13C UTY VCF2 ZFY ZNF347 ZNF425 ZNF429 ZNF699 ZNF718 ZNF813
